Source: Rummagene, which extracts columns of genes from supplementary tables. Genes are given as human symbols even where the study used another organism, and not in the table's order.

Genes (471): CYRIA, TNFRSF6B, POLB, RRAS, DPF3, PATJ, TOP1MT, EXPH5, RASGRF2, SOX5, SLC17A6, TMEM62, PISD, C2orf80, ARID2, NIPA1, TIMP4, JAML, IL16, GFOD2, CABCOCO1, EDIL3, CDH22, DDA1, LBH, UNCX, TAC3, MEIS1, EBF1, ARMC8, H4C1, IFT54, FBXL6, WNT10B, ZNF521, GLE1, RMND5A, FAT2, HPCAL1, TMSB10, TPCN2, CCDC107, EPB41L5, DNMT1, KALRN, HDAC1, NKAIN3, STAC, SYNE4, SLC1A6, PILRA, RBP4, C11orf58, C9orf72, RNF112, TRIM72, NRXN3, BCAS1, ARNT2, BAIAP3, CDKN1C, NEUROD1, QPCT, CA10, SIRT7, NECAB2, PTK2B, SLC35F4, TRIM50, CHRM3, NBPF15, LRRC8C, SUSD6, CLIP1, NXF1, BRINP2, COL13A1, MCF2, ZNF503, CAST, CREG2, CLEC4G, GPAT4, LHX1, PLPPR5, SLC75A1, P3H3, JADE1, GSTT2, CXCL14, DHX38, GAB2, PCSK9, B3GAT2, SEL1L3, MDGA1, ZNF567, DYSF, ZIC1, CNDP2, NRGN, BARHL2, GNAL, SHC3, ELFN2, COL27A1, LIMA1, ELP4, VXN, COL11A1, DGKD, ANO3, PLA2R1, NELFCD, MBP, MAB21L1, ADAMTS8, LRRTM4, HSPB8, CFAP119, SLIT2, EPB41L4A, NGEF, PCDHA8, COL6A1, GLUD1, EPB41L1, ABR, FLRT2, SST, BACE2, IL11RA, GRID2, NEFM, CLK2, CATSPERQ, PCDH10, LZTS1, CDC25B, CCT7, PTCHD1, MX1, TRIM11, JMJD7, APBB2, CST6, ARHGAP4, VSIR, ETV1, SYT5, CDH8, FAM131C, DECR2, DNAH7, UBTD2, RGS14, ABRACL, ZIC4, CCDC88A, PRPF6, CPPED1, NISCH, SPSB3, ABLIM1, EIF3L, ZNF266, CCNP, TUBGCP6, ADAMTS16, STK10, CRIP3, PTPRN2, RSAD1, MINAR1, PCDH20, GNB3, TMEM229B, BTN2A2, AK5, MAST3, ZNF385D, PRR35, ANLN, SDHAF1, SHROOM3, CPT1A, TPRA1, ILF3, PCDH11Y, RBM4, RIIAD1, ARHGAP29, ANKRD18B, GLCE, RALB, SPP1, AMY2A, FBXL5, LRRC7, PCSK1, CCDC39, GPR137C, B3GALT2, DRC11, EIF3E, LDLRAP1, ZEB2, NRXN2, PLAAT1, SLC8A2, PPT2, PAX3, CAMK4, GAS2, DUSP22, ZIC5, FLT3, USP45, PILRB, RNF152, GRM4, HTR2A, GDA, FGFR1, MALT1, P3H2, TMEM163, FRMD6, RNFT2, SPSB1, PRICKLE2, WIPF1, ITPKA, ZFAND2B, TDRD6, SHTN1, GPRC5C, XAF1, CTDSPL2, TLE2, ALCAM, CADPS2, NCALD, USP47, RORB, FCGRT, RAB26, HINFP, B9D1, ENPP2, ATRNL1, EGLN3, ADAMTS19, MPP3, PKIB, CGN, ALS2, RANBP3L, CPM, RASL10A, LCOR, CRIP2, DUSP12, SFI1, FDXR, KIF17, TLL1, ZNF384, CGNL1, FGF5, C16orf86, CCNG2, DHPS, C2orf72, SHF, RRAGD, ZDHHC24, APMAP, SLC22A31, PDE10A, PDLIM2, TIMP2, NECAB1, TNS1, JMJD1C, DOP1B, BCAT1, CPNE4, CA4, FOXA2, ZNF671, AMER3, TFAP2E, SPA17, MICAL2, BRICD5, DDX46, MGARP, KHDRBS2, RSBN1, NEFL, CCDC12, NUDT14, BEST3, CCDC88B, BTG1, PDE8B, TFAP2B, THOC3, PODXL, NUP85, CAMKV, LIAT1, SLC25A41, LDB2, RNF115, RBMS3, ATP4A, SRGAP2, IRAG1, RBM5, KMT5C, MMD, SLC22A23, PPIP5K1, APEX2, GALNT12, GRIN2C, CBLN1, WSCD2, ZNF143, NOL11, ICAM5, TNFRSF25, RELN, SYT6, SETDB1, CNOT6, SYTL1, EPS8L2, EIF5A2, PRPSAP2, FREM1, LRCH1, FAM161B, NETO1, PAX6, CCK, GCOM1, CLK4, CHN2, CMTM7, TARBP2, VSTM2L, PHF11, PRIMPOL, ABTB1, EPB41L2, TRIM58, SGCA, KCTD4, GBP4, VSIG8, CCDC152, LHX2, SERPINI1, CNTLN, KCNF1, KCNJ3, APOO, KRT18, SKIL, ZSCAN26, SPTBN5, SNRK, CHD7, RASAL1, ZNF800, TMEM61, QSOX2, RBFOX3, RHOQ, ENY2, PPFIA2, TRIM67, CBLB, ANK1, PPFIBP1, CARTPT, OTX1, LTA4H, DAO, HRH1, LAMA5, GTF3C5, THUMPD2, VPS45, ARHGEF10L, GALNT7, GABRA5, FHOD3, MTO1, STON1, CCDC14, CRTAM, TIAM1, TMEM266, RCAN3, WDR83, CAMKK2, GABRA6, UTRN, PAK5, MAMDC4, PLK2, SELENOO, CSNK2B, AFG2B, ZP1, TRMT9B, FOXN3, ZNF134, SYT17, SYT2, PDE2A, ING3, ASTN1, PAXIP1, FOXS1, SIPA1L2, RSAD2, MATK, CHRD, FSTL5, CNPY1, NR2E1, PDK2, CBS, CEP76, B9D2, SVEP1, C20orf204, AKAP13, FAM81A, SLC48A1, LUZP2, KHDRBS1, CDIPT, BARHL1, LHX6, C1orf198, NLK, ACKR1, HPS4, C5orf46, MATCAP1, PCP2, ARSJ, USP44, PLPPR3, DLX1, P2RX4, LRRC4C, NSMF, STOX1, CERKL, POMGNT2, PLK5, AMT, RGS4, NRG3
Column: pone.0159395.s007.docx-0-Name
Caption: 500 features in each of the two lists. The obtained lists are provided in **S1 Table**  mRMR results for the gene expression profiles of human brains from six individuals.(DOCX)  Click here for additional data file

Genes (470): TRIM11, FHIP1B, CPT1A, FANCE, WDR18, TRIM67, ITGA2, RSBN1, GABRA5, FAAP100, NECAB1, ANKRD18B, DUSP5, TRIM14, ZNF384, DGKD, HINFP, PTPN13, UTRN, CHD2, POLB, FGF5, UNCX, NUP210, ZNF75D, JARID2, HOXA3, NPR2, PRELID2, CST6, PRB3, HOXB2, USB1, ZNF266, ZFAND2B, IFNAR1, NIPA1, NKAIN3, ARLN, SPSB1, PLPPR5, SYT2, DNMT1, TNFRSF6B, ARX, TRIM50, NGRN, BEST3, PODXL, NOL11, PAXIP1, ITM2C, GRID2, CGN, ENY2, TPRKB, AMT, RUFY2, ABLIM2, MORN4, B9D2, CHD4, KALRN, ST7, HOXA6, EIF3L, ARMC8, ZNF646, ZNF134, ELP4, ZNF503, OR13C5, EIF5A2, MICU1, SYNE4, DKK3, C5orf46, CAB39L, TPRA1, PISD, TRIM45, KRT33B, HOXB4, PCDHA1, P3H2, PRELID3A, PRXL2A, FOXS1, RBP4, GPAT4, CHD7, CAST, LCOR, TRA2B, RABEPK, RANBP3L, PRIMPOL, COL6A1, RPS6KA2, ZNF337, FAM131C, HOXC6, LIMA1, RSAD1, IFT54, SORBS3, TIMP4, GCOM1, SELENOH, SIPA1L2, RMP64, ZNF544, FBXL22, NYNRIN, NXPH4, ADRM1, CA9, DEPP1, SLC25A27, EPB41L1, CBLB, WDR83, MGARP, CYP2W1, CRIP2, STAC, RNFT2, SEL1L3, LHX1, USP47, PPT2, PGM5, KAZN, RASAL2, SNRNP200, KCNS3, NEFH, CDR2L, SKOR1, TUBGCP6, NECAB2, RSPO4, C9orf72, TOP1MT, RNF115, WDR13, CCNG2, SETDB1, PTK2B, MED17, CDK8, KRT18, TMEM229B, ACLY, ABHD14A, AFG2B, GPHRB, TSEN54, DENND4C, GALNT7, USP45, KLF6, DPH2, SPP1, ZNF33A, ARHGAP4, ABR, HOXA2, CCT7, CRB1, NHEJ1, GPSM3, TRMT9B, NHERF2, TM9SF2, NRG2, ADAM33, ZKSCAN1, EPB41L5, PCDHA8, ABLIM3, CARNS1, CPLX4, DPF3, PRR35, KLK8, SELENOO, OCIAD2, FLT3, GABRA6, CRTAM, ZNF442, CDK5R2, SNRK, ZNF57, OTX1, MIOS, ALCAM, FOXA2, ZNF491, HFM1, LTA4H, KHDRBS1, CHST12, LRFN4, PILRB, PDE6B, GLRA1, CLPP, USP44, FREM1, MALT1, ERVV-1, NELFCD, ANAPC13, ZSCAN26, LOXL2, CNOT6, SLC22A23, NOL6, CABCOCO1, SLC16A5, CSNK2B, POMGNT2, RALB, ANKRD10, SCARA3, QSOX2, ZP1, KCNF1, CDC25B, COL27A1, CIB1, KHDRBS2, FBXO5, DDX46, CCDC107, GFRA3, MINDY2, MINAR1, UBTD2, SPEF1, TSTD1, SLC26A5, AMY2A, LRRC7, CSK, MTHFD1L, LBH, RASAL1, JMJD7, PPP1CC, THUMPD2, PCP2, USP1, CRAMP1, ZNF148, TLL2, PXYLP1, C5orf58, LAMA5, STON1-GTF2A1L, NCAPG, XAF1, MON1B, SLC35F4, CCDC152, SFI1, MAB21L2, TMSB10, BAZ2A, CBLN1, ANK1, MAP3K5, MAP3K3, FGF17, TTBK2, FAM161B, CHCHD10, CARD10, GBP4, SEC13, DAO, CYB5R3, PAX3, RMND5A, FGFR1, PRPH, GAS2, PRPSAP2, SLC25A34, CRIP3, ZNF800, FGF20, SLC1A6, TMEM61, SPOP, RNASEH2C, DUSP12, RBM4, ST13, KMT5C, WAC, DIS3, SPSB3, SNX1, RELN, ZNF335, DYSF, NXF1, DECR2, TPCN2, HOXB3, VAMP1, BEND7, CNDP2, SOCS5, SLCO1C1, ASTN1, LEMD1, KMT5A, ZNF600, KRT34, SKIL, NIM1K, PACRGL, MEIS1, RAB3IP, BTG1, NOP16, CREG1, HOXA5, DLX1, KCTD14, ARHGEF10L, KRT24, CLIP1, TCTN1, PHF11, PDLIM2, NUP98, ADAM15, TMEFF2, ADAMTS19, PCSK9, RGS5, CISD3, ETV1, ARHGAP29, SDHAF1, NISCH, ZNF273, FRMD6, SH2B1, DSCC1, SYTL1, PLAAT1, GPCPD1, MYO1C, RNF112, NIBAN2, TBC1D20, CLK4, STOX1, VPS45, PRMT1, HOXA4, MAMDC4, TARBP2, UBASH3B, TRIM68, GPR12, SOX17, CLK2, DHX38, CCDC12, C20orf204, SRGAP2, STK10, PDK2, HOXD3, NCOA1, CNPY1, RNF152, HCN2, HOXA7, TDRD6, B9D1, CLCN5, HOXB5, TRIM72, NSMF, CAMKV, SOD1, FLRT2, SPATA7, C2CD4A, FHOD3, FBXL5, ARID2, TMEM47, HSPB8, CEP76, PARP16, ABLIM1, KCTD2, ARHGAP22, SGCA, PLD1, AR, GUK1, DUSP22, ILF3, DDAH1, ZNF143, EPC1, MPG, PLA2R1, PAX2, FAT2, SRM, ZBED8, IL11RA, RRAS, TFAP2A, ING3, C11orf58, ZNF593, RAB11B, APOL1, HCFC2, VSIG8, APMAP, GLCE, TPGS1, MPP3, CCDC14, EHF, KCNMB4, MBTPS2, HPS4, LTBP4, CCDC89, TFAP2B, KIF17, ERCC3, DCUN1D2, MIIP, RIOX2, PLCXD3, YKT6, FBXL6, C2orf15, PILRA, RBM5, LONRF1, NRK, PIGH, STON1, MX1, DNAH7, TPPP, NR2E1, BARHL1, PI4KB, EIF3E, GPATCH8, CDH8, GTF3C5, RIIAD1
Column: pone.0159395.s007.docx-1-Name

Paper: PMC4951119
